Source: Rummagene, which extracts columns of genes from supplementary tables. Genes are given as human symbols even where the study used another organism, and not in the table's order.

Genes (9): YTHDF1, METTL5, WTAP, ZCCHC4, YTHDC1, METTL16, YTHDC2, METTL14, ALKBH5
Column: 41419_2022_Article_5268.nxml--Components
Caption: [102]. ETS1 is a transcriptional activator that is typically regulated by the Ras/Raf/MEK/ERK pathway [10**3**]  WTAP as an m6A methyltransferase in cancerETS1/p21, p27HMBOX1/PI3K/AKTHK2c-MycDUSP6

Paper: PMC9546849
